Source: Rummagene, which extracts columns of genes from supplementary tables. Genes are given as human symbols even where the study used another organism, and not in the table's order.

Genes (5): EIF4ENIF1 SLC4A2 RAD54L2 MEIOC PDE4DIP
Column: 13073_2025_1433_MOESM1_ESM.pdf-43-TNKS

Paper: PMC11806768
